Paper: PMC11131936
Source: Rummagene, which extracts columns of genes from supplementary tables. Genes are given as human symbols even where the study used another organism, and not in the table's order.

Column: IID3-12-e1266-s001.pdf-7-MAL
Genes (38): ABCG2 ALPI AMBP BIRC7 CABYR CERS3 CSTB CXCL5 CYP2B6 DCDC2 ECM1 EPGN FAM25A G0S2 IVL KRT16 LBP LCE3A LCE3D LGALS7B LYNX1 NCCRP1 NGFR PRSS1 RNF157 S100A8 SALL4 SBSN SLC29A4 SPINK7 SYCP2 SYT13 TM4SF5 TMEM74B TP53AIP1 VGF VIL1 ZNF185

Column: IID3-12-e1266-s001.pdf-8-ENDOU
Genes (34): A2ML1 ABCC2 ALOX12 ANXA1 APOA2 CCL21 CRABP2 CRCT1 CRNN EID3 FGFR4 GBP6 GDF15 GRB14 GSTA2 GUCA2A HAS3 HOPX HSPA6 KLK5 KRT31 KRT6C MLXIPL PALM3 PPP1R3C RAB3B RBP4 SATB2 SPP1 STC2 TMPRSS11D TMPRSS11F TNNC2 WFDC12

Column: IID3-12-e1266-s001.pdf-9-MIR559
Genes (35): C2CD4A CA8 CLDN6 CLDN9 CLIC3 CNFN CPA2 CSPG4 CXCL8 DEFA6 HSPB8 KPRP KRT6B LCE3E LYPD3 LYPD5 LYPD8 PDZK1 PLA2G3 PPL PRSS2 RGMA RNF225 SLC26A3 SLC2A3 SLC7A2 SLURP1 SPRR1A SPRR1B SPRR2D SPRR3 STK31 TENT5B TGM1 UPK3B

Column: IID3-12-e1266-s001.pdf-11-AOC3
Genes (25): ACADM ACADVL BTK CIAO1 CITED2 DMC1 EPB41L3 GMPS GZMB HBB HBEGF HMGB3 IMPDH1 MSN MVK NEO1 NR3C2 NT5C3A PDF RRP8 SATB2 SUOX VAV2 WARS1 ZBTB21
